Source: Rummagene, which extracts columns of genes from supplementary tables. Genes are given as human symbols even where the study used another organism, and not in the table's order.

Genes (163): ABCA1, ABI3BP, ACP3, ADAMTSL2, AKR1C2, ALOX5, ALX4, ANGPTL1, ANK1, ANKRD22, APOL6, ARL2BP, ARRDC4, ARSI, ARSJ, ASB11, ATP6V1G2, BEAN1, BEST4, BIRC3, BTN1A1, C17orf107, C2orf78, CALHM5, CARNS1, CCDC152, CCDC160, CCDC39, CD4, CFB, CFH, CFP, CGB5, CGB7, CHAC1, CNGA1, COL6A3, CPLX2, CPNE5, CYP4F3, DBH, DGKB, DKKL1, DLL4, DNAH2, DNAI7, DOCK8, DOK3, DORIP1, DRC10, DTX1, DYNLT4, ELFN1, EOMES, EXO5, F8A2, FAM184B, FBN1, FBXW10, FLACC1, FRK, FUT5, FXYD3, GBP2, GCHFR, GFRA3, GPR137C, GPR20, GPR45, GPRIN3, H1-2, H2AC18, H2AC6, H3C13, HLA-DPA1, HOXD4, HSD11B1L, HYAL1, IFIT2, IL21R, IPCEF1, IRAK1BP1, ITGB1BP2, ITGB8, KCNB1, KCNN3, KCNV2, KCTD16, KLHDC7B, KLHL31, KLK13, KLK9, KRT16, LRGUK, MASP2, MEI1, MITF, MRAP, MRO, MT1F, MYLK2, NAALADL2, NCALD, NECTIN4, NFASC, NLRP5, NOS1, NPB, NPL, NPR3, NRIP3, NTN5, NTNG2, OR51I2, OR7D2, OR7E24, OTUD1, P2RY11, PADI3, PCDHGB3, PCDHGB4, PDE3A, PDK4, PI16, PIK3IP1, PLA2R1, PLEKHH2, POTEJ, PPP1R3F, PRG2, PROCA1, RASSF6, RGS6, ROBO4, SAT1, SCN4A, SCN4B, SGIP1, SHC2, SIX2, SLC39A5, SLC6A13, SOWAHB, SOX30, SPTSSB, STEAP4, SYCP2, TAF9, TAPBPL, TAS2R4, TBXAS1, TCP11L2, TM4SF18, TMPRSS11E, TSPAN2, USP9Y, VPREB3, VWF, ZFPM2, ZNF296, ZNF546, ZNF559-ZNF177, ZNF688
Column: ncomms12310-s5.xls-Supplementary_Data_4_RNA-seq-Supplementary_Data_4_RNA-seq_with_overexpressed_hCINAP_only_significantly_changed_genes_were_shown_in_the_table
Caption: Supplementary Data 4Genes upregulated or downregulated > 2 fold and FDR <0.05 in cells with overexpressed hCINAP compared to the cells expressing control vector in RNA-seq analysis

Paper: PMC4974663
